Paper: PMC8884497
Gene lists read by software from the paper's tables and supplementary files (Rummagene). Names were converted to human gene symbols, whatever the organism studied; row order is not kept.

Column: pone.0264631.s009.xlsx-Nil_normalised_data-cage; pone.0264631.s009.xlsx-D7_Nil_normalised-cage; pone.0264631.s009.xlsx-D14_Nil_normalised-cage; pone.0264631.s009.xlsx-D7-14_row-collated_nil_norm-cage; pone.0264631.s009.xlsx-Normalisation_for_cell_and_PE-cage; and 2 more
Caption: assessed in the study, and so these mice were included to increase sample size (**S1 File**)  All raw data.(XLSX)  Click here for additional data file
Genes (6): C5 C6 C7 C4A C3 C2
